Gene lists read by software from the paper's tables and supplementary files (Rummagene). Names were converted to human gene symbols, whatever the organism studied; row order is not kept.

Genes (22): ANPEP, ATP2B1, BPIFB3, CALB1, CLDN1, IL10, IL12A, IL12B, IL17A, IL2, IL4, IL6, LPL, MUC2, OCLN, RARRES1, SLC15A1, SLC1A4, SLC2A2, SLC5A1, TJP1, TLR4
Column: v1.xml-Table_6-Unnamed_0

Genes (22): ANPEP, ATP2B1, BPIFB3, CALB1, CLDN1, GAPDH, IL10, IL12B, IL17A, IL2, IL4, IL6, LPL, MUC2, OCLN, RARRES1, SI, SLC1A4, SLC2A2, SLC5A1, TJP1, TLR4
Column: mmc1.docx-0-Gene

Paper: PMC13677395
